Paper: PMC4797178
Gene lists read by software from the paper's tables and supplementary files (Rummagene). Names were converted to human gene symbols, whatever the organism studied; row order is not kept.

Column: 12885_2016_2274_MOESM4_ESM.xlsx-up_down_discordant-Unnamed_2
Genes (65): SRR, YIF1B, AP1S2, SCAMP2, CUL5, ZNF706, SEC22C, ZNF148, PPIL6, ATRNL1, IFNAR2, ECPAS, FBXO44, FBXL17, TCP11L1, TRIP11, ZBED11, CAST, GFPT1, QKI, CSNK1G3, ATXN3, PATJ, LGALS8, ERLIN2, PCM1, FAM162A, FN1, ESYT2, RAB18, ALG13, SLAIN2, ERO1A, MON2, HNRNPLL, DRC8, NFYB, LRPAP1, TPM3, MTCL2, STRA6, GOSR2, ATXN1, CARS2, RAB21, HNRNPC, PHF20L1, STX4, ST6GAL1, DYNC2LI1, HNRNPD, XBP1, TANK, SPTBN1, ICMT, RBM33, AGO1, RPF1, TTLL7, PURB, B4GALT1, CEP70, LNPEP, CARD8, RNF207

Column: 12885_2016_2274_MOESM5_ESM.xls-Overconnected-Unnamed_1
Genes (80): E2F1, SMAD3, IRF4, SH3KBP1, PTK2, MEIS1, PAK1, SNAI2, TWIST1, TGM2, PIAS1, SMARCA4, TRIM28, PLK1, KDM5B, EP300, PCDHB15, SP1, SNAI1, KDM6B, FUS, EGR1, EGFR, PAX6, YY1, SUZ12, MARK2, WNK1, SOX4, SMAD1, FOXG1, SMAD5, PRKCA, PML, CHUK, HAND2, ZNF423, SPHK2, LATS2, MSI1, HDAC1, IKBKE, ZBTB16, PAK2, CDK4, TBX1, EZH2, JUN, YBX1, CREB1, TDG, RYK, PBX1, NANOG, SMURF2, TCEAL1, HNRNPD, ITGB1, CDK5, KLF4, STAT3, HIF1A, ESR2, AKT1, CNOT3, SMAD2, BCL2, HEY1, SMAD4, TBX3, SOX2, CDC37, AHR, CFTR, HSF1, IKBKB, MYC, ACTB, MEIS2, RUNX2

Column: 12885_2016_2274_MOESM7_ESM.xls-Interactions_Report-Unnamed_3
Genes (718): GRSF1, DDX17, ACADVL, VAMP1, SATB2, PFKP, RRM1, EMG1, WDR37, ARF1, ZZZ3, APBB1IP, FKBP1A, ACAT2, MED13L, RIOK1, BCL11A, ACBD3, HDAC3, KIAA0513, COL8A1, CDK12, FCGRT, CAPRIN1, TMEM97, DUSP1, SCAMP1, SH3KBP1, RHEB, KHK, GOSR1, GSTO1, PPIF, FKBP11, SULF2, SLC39A6, ABCG2, TPGS2, SPOP, CDH4, KLHL14, PTEN, ABCA1, S100A10, STK39, FAM120A, EXO1, MEIS1, AKAP9, TFAM, CMAS, PSMA5, PPARG, ZIC4, GPATCH4, TXNL1, PRMT3, UBE2G2, ADNP, FNBP1, ARHGAP4, GLYR1, STAT1, RPL22, KDM5B, U2SURP, HPRT1, RGS16, GNL2, HK2, SSRP1, TBC1D5, MBD3, SVIL, CD44, NUMB, TRIM24, BPTF, DEGS1, AK3, DDX31, DMAC2L, CLN3, CKAP4, FABP5, TBCE, OCA2, NAA15, RAD51B, AP3D1, MRPL23, IFITM3, CHD2, NASP, PTPN12, RPL7, ST3GAL1, MND1, MADD, SEC62, NEFM, ASCC3, SPATA13, MAPK1IP1L, PHC3, ZDHHC11, MBD1, PYGB, OSBPL10, SEC61A2, OLA1, BUB1B, SUZ12, SC5D, RPL27A, ATM, DAPK2, ERBIN, BOP1, BTG1, HACD2, RNF4, GPX1, MCM4, CDK6, ARID4A, HBP1, TGOLN2, SMYD2, PHB2, IFRD1, NSL1, UAP1, PDIA6, SHMT2, ADCK2, ZFR, PRPSAP1, LRRC59, TMEM167B, TNFAIP3, TPD52, NOL12, EIF3K, SDHB, PRKAR2B, PDXDC1, PSMD9, NDUFB8, VGLL4, IKBKG, RARA, MCL1, IFI30, CERS2, KDM4C, DNTTIP2, SMAD5, GSTP1, SLC25A19, MUC1, ALAS2, EXOSC7, HSPA5, DPY30, PHF20, ZFYVE1, SLC39A8, FA2H, SMC3, CASP8AP2, ASAH1, ITGA3, PGK1, IGFBP4, ZNF225, IFITM2, ARL5A, ANP32E, CIRBP, RPRD1A, PCNA, MCCC2, RPS19, KDELR2, GALNT2, UCHL1, PPT2, SOD2, LIFR, KARS1, ADSS2, NUP155, SFRP1, ZHX2, KLF10, MYO1C, DOCK8, ITGB5, YBX3, NMI, CREB1, PER2, LAMB2, HOXA7, BNIP3, BTG3, DOCK11, SGTA, LRPPRC, TTC17, EDRF1, FIBP, ING1, SSBP1, HPGD, ABCF2, POLR2E, IGFBP6, SLC25A40, VASP, TMSB4X, UBA3, PMEPA1, SKP1, ATP1A3, HDAC6, NFKBIA, GAK, NOL4, ZNF224, ELP5, VAMP2, TMEM106C, AMD1, BCS1L, CHD1, ZNF428, AGL, CHLSN, UTF1, NUTF2, ASB1, ITGB4, TRIP13, SRSF3, PARP1, RPL17, RBMS1, ARPC4, H2AC15, TSPYL5, ARHGAP20, SIAH2, TXNL4A, CREB3L2, NAAA, ANAPC10, SINHCAF, DCAF8, TAF1D, FNTA, ZNF74, SF3A3, IDH3B, MSX1, ANGPTL4, PIP4K2A, PPID, HMGCS2, UBE2D2, ABCD2, S100PBP, RPS24, PER1, BRD3, ST3GAL3, CAND1, PPARGC1B, GRK3, RPF2, PLOD3, SESTD1, ZNF302, DLX1, SLC27A2, RASGEF1A, HOXA5, AMN, SDHA, SERPINB1, NBR1, SCO2, KLF5, DR1, EVL, KCMF1, UQCR11, GALT, IL4R, CD9, RABAC1, RUVBL1, SLC2A4RG, NPM3, SAMHD1, TKT, N4BP2L2, YTHDC1, TRA2B, CCM2, SMAD3, DDR2, BRD2, SH3BP5, RPL37, SLC16A6, ZNF207, MTSS1, ABCB10, POLR3A, BACH1, LRRC34, POLA1, FGD2, BMP7, HIC2, WDR18, BASP1, ARPC1B, AEBP2, MSH6, AKT1, WDR3, AGPS, HERPUD1, SLC43A1, ATAD3A, NOL7, SORL1, IER2, HINT1, ST3GAL4, ME2, LAMP2, DPYD, CXADR, SOX2, U2AF1, DNAJA2, KDM1A, HAUS6, CTH, SMC2, AEBP1, FUS, ALOX15, ATP6V1G1, AASDHPPT, WNT5A, FADS3, FAM216A, ANAPC5, OXCT1, C1QBP, RBM4, RAB3GAP2, MEST, SLC25A17, BBX, TRIM25, NAE1, STT3A, CDC42EP3, SUMO3, DPH5, MRPL37, DRC4, ABCB9, RECK, CCKBR, RAE1, DUSP14, ADSL, DNPH1, SLIT1, KLC1, ALDH2, WARS1, PNO1, FGFBP1, IRF3, LUC7L3, LTA4H, ID3, CLPTM1L, ZBTB4, TSR1, MRPL28, PLA2G12A, ST6GAL1, MBNL1, ZNF614, ABCA3, LSR, ACAT1, REV1, NAP1L4, MRPL12, VGF, BZW1, PELP1, RABEPK, NUP153, SRPK1, HSPA1B, IFT27, FBXO15, ELOVL5, CCHCR1, RPA1, RBMS3, MCM6, LSS, MRAP, DESI2, CNBP, PSME3, SOCS3, PUM3, TTC3, ALDOA, PSMD3, TIMM13, MCM3, FGF9, UBE2K, TMED10, OLFML2A, RMND5A, PDK1, PWP1, HNRNPH2, DKK1, PMAIP1, ABLIM1, DHCR7, DBI, SUPV3L1, IRX2, GFPT1, URI1, RPL5, BAG1, ZFPM2, IVNS1ABP, SNUPN, HOXD3, NQO1, EIF1AX, ADAM9, USP7, SLC25A4, SGPP2, RFK, RBM3, POLR1C, HDDC2, ROR1, RRN3, RANBP3, COPS3, RLIM, UMPS, WT1, ABCF1, VAMP3, NSUN2, DDX51, PRR3, HOXA4, CSTF3, PRSS23, PGAP1, SWAP70, BRD7, SMAD2, ARL6IP6, CEACAM1, NEDD4L, POLR1E, MALT1, TSFM, RPS28, SRD5A1, BTN2A1, ID1, LYPLA1, ZMYND11, CAMKV, PAX5, CFDP1, ITPR3, CD164, PTP4A1, CPD, LANCL1, IFNAR1, RPL31, KAT14, RPLP2, UBL3, PIGL, HIRA, CHUK, MRPL40, OAS1, ERCC8, REST, PTTG1IP, ADAM10, DOCK10, ISG20, KCTD20, DNAJC12, KLHL28, PGAM1, NDUFS7, MTHFD2, FUBP1, BNIP3L, CSRNP1, ZFAND5, ATP8B1, MOB3B, ACOX1, OAT, SNAPC3, BTF3L4, FKBP1B, SEC23IP, XBP1, ITGA4, EHD1, PEX3, TRIM37, LZTR1, DPYSL3, RUFY3, FOXP4, GOLIM4, SBNO1, POLR1B, CEACAM5, HIP1, KHSRP, IRF5, NEIL1, TCF25, TOMM34, MTM1, SLC35F2, ZNF598, MRPL39, ACSS1, ARL1, NAMPT, OS9, PRMT2, EIF5A2, MCM5, ZFP36L2, ARFGEF2, GMIP, RBP1, H2BC21, H2AZ2, SLC30A9, CDC7, PDCD10, PRDX4, DLD, MTHFD1L, IDS, UCHL3, RAD54L, SPRED2, FAR2, PSMA3, MYH10, SLC20A1, PFDN2, EGR3, SERBP1, CREBL2, FARSA, P4HA1, COCH, SLIT2, HTATIP2, SPINT2, TCF12, RFC4, CD47, CR2, HSF2, CHD9, MBLAC2, FPGT, PSME1, ARPP19, FGFR1, GALC, TFEB, TOMM20, LRRFIP1, PREX1, IFNGR1, NHERF1, KMT5A, RGS2, BCLAF1, ARRDC3, PPP1R12B, TTLL12, ARFGAP2, AKAP12, HDAC2, NUP210, RRS1, SCAP, IREB2, IPO7, NCAM1, NACA, CDK10, GLDC, PCGF6, ASNS, AK2, PTPN6, CLN6, NOTCH3, WNT10B, RTCB, ACADM, PTPA, HLA-E, SHH, RGL2, UGCG, KDM6A, CTDSPL, PGM3, DHX30, COMT, DDX3X, POLR3E, DPH2, KAT2A, PPP1R7, MYO1B, CD63, HSPD1, LSM11, SNX9, TIA1, PAWR, SYNCRIP, LATS1, SDHC, RAB2A, RAD51C, SAP18, JAK1, GSE1, SLC33A2, POLR3G, PLEKHF2, AKAP13, PAX3, LRIG1, ARL4C, PLTP, PALS2, DESI1, GPD1L, BRIX1, RFT1, BOK, IDI1, SDHAF3, ABCA2, RABGAP1, FBXO9, PAIP1, FOXO1, KLF9, FSTL3, SDF2L1, DFFA, PHLDA2, MTAP, ICAM1, FKBP5, SLC16A3, UGDH, RRAS, RPL23, ENO1, PTPN2, HEATR1, DYNLT3, CORO2A, LASP1, WWP1, MICB, PRKD2

Column: 12885_2016_2274_MOESM6_ESM.xls-Network_list-Unnamed_1
Genes (19): MYC, DBP, CREB1, HIF1A, STAT3, LHX2, ZNF143, SP1, E2F1, IRF4, SP3, EGR1, SRF, NANOG, ETS1, REST, SOX2, YY1, JUN

Column: 12885_2016_2274_MOESM8_ESM.xls-Interactions_Report-Unnamed_3
Genes (426): ENO1, ZNF112, TCEAL1, SOCS3, TLE2, FNBP1, DHRS2, ATP9A, SALL4, EML3, FGF18, HIVEP3, PCP4, COQ4, FAT1, CCN5, HNRNPH2, NELL2, CD24, UCK2, ESRRG, PPP2R1B, LGALSL, IFT122, PDE4B, ST3GAL1, NOTCH2, UGT1A6, LPGAT1, SACK1B, PTPRO, RBM24, JUN, S100A10, BRIP1, SPATA13, OTUB2, TANC2, SLC6A6, CDC25A, WWOX, PHTF1, LY6E, CDC50A, ZMYND8, ARID4A, GINS3, NHERF1, MBD6, KLF10, IGFBP3, NBPF4, IGSF3, DAAM2, TMEM139, NPAS3, ID1, PDIA6, EEIG2, MACROD1, CR2, KDM1A, HOXC6, HSPA9, FOXC1, SLC26A2, RIPOR3, POU4F2, HSPA5, PDZK1, AP3D1, ADIRF, FOXP1, WFDC2, NR3C2, FCMR, SLC8A1, LRRC49, ZNF217, S100P, SHH, ARHGEF3, LLGL2, FLRT2, HEY2, TBXA2R, PDK4, N4BP3, MINDY1, LMBR1, SLC16A6, MARCKS, CUX1, BRD8, DNAJC6, MLPH, MALL, MBD4, SNX27, ITGA5, MTSS1, ACOX1, PSMA5, SUSD3, CYP2B6, TOX3, SYTL2, GALNT4, E2F1, PHB2, MGP, TPM3, ITPK1, RAMP3, C1QBP, SRCIN1, SCD, ST3GAL4, MIDEAS, C14orf132, IGFBP6, FGF12, HOXA10, JAK1, MPPED2, DECR1, BASP1, SLC27A2, SLC38A1, STARD9, CMSS1, ARL3, SPDEF, PLEKHF1, UGT2B17, PLAC1, EGR3, PRR15L, DSCAM, DYNLT3, LARS1, GRK3, CACNA2D3, KCNK6, SOX13, METRNL, RBP7, LYPD6, IGFBP4, NBPF1, ARRDC3, RNPEP, HOXC4, CEMIP2, CAB39L, BCAS2, NFKBIA, RSBN1, DEPTOR, RORA, TMEM121B, DGLUCY, MCCC1, PTPA, PTP4A1, STRAP, LTA4H, HFM1, EGFR, TMT1B, SCNN1A, EPS15L1, GREB1, TRIM16, RERG, BLM, PRSS23, SOX3, ADGRD1, ATP2C2, WDR77, LIFR, EEIG1, AHR, ALDOA, KCTD6, PTGES, CERS2, PRMT6, PHGDH, SIAH2, NR5A2, AMFR, NFIC, BOP1, SPATA7, TMEM52, NHLH2, PER2, CREB1, OGFOD1, GPER1, EEF1E1, PPP2R2C, ESRP2, NAMPT, HIPK1, BCL11A, OLIG2, PARD6B, SMARCA2, UGT1A3, NKD1, LRMDA, AP4B1, C12orf60, ELF3, THSD4, CRISPLD2, PSMD13, ICOSLG, IRF6, SERPINB9, C6orf141, SIDT2, KYNU, PLOD2, ITPR1, GPATCH2, RAD51B, RARA, MGARP, APPBP2, SLC4A8, PSCA, PMAIP1, ROM1, CD9, ITGA6, HMCN1, HSPB8, HOXB9, SSBP2, CAND1, FAM174B, UGT1A7, HOXC5, PPARG, SPTSSB, KMT2E, MMP16, HERC6, CYP1B1, SLC9A1, BATF, NEDD4L, ABCC5, TMEM106C, BMP6, ABLIM3, MMD, CXXC5, CELSR2, LDHB, EEPD1, CNPPD1, PSMA2, UGT1A1, MICB, TFF1, OSGIN1, RXRA, TMPRSS3, BMP7, SSTR2, NOM1, STAT3, HMGN5, DUSP12, CRLF3, PADI3, PSMB2, TERT, PTTG1IP, TGFA, SLC25A24, RAD51AP1, MSMB, VPS13B, RUNX2, MND1, SLC44A3, SLC24A3, WT1, SH3BP5, PDF, MMP2, NRIP1, SRD5A1, WIPI1, BCAS3, ABCG2, SERBP1, ZMYND11, RNF115, FAM110A, FGFR2, ABCA3, DHCR7, FKBP15, BMP2, UAP1, YPEL3, CIZ1, DDX17, TMEM229B, C1QTNF6, IL10RB, COPS3, SLC22A4, JADE2, PPM1E, PREX1, WNK4, PLEKHF2, PSMA3, KCTD21, P2RY2, BCAS1, STXBP6, CXADR, GNG7, GPR173, ASNS, SIKE1, VMP1, APOBEC3B, CAMSAP2, CD44, CREB3L2, ENPP1, COMT, ZFHX3, RAD51D, E2F2, VEPH1, FLT1, ABCC3, RGS8, KLC1, ELOVL5, UGT2B15, G6PD, PPM1D, CALML5, LONRF2, TPD52L1, TRIM25, MED13L, C1orf56, RET, MREG, AGR2, CRY1, CCL28, ASAH1, TFCP2L1, PRDM6, PTPN13, FAM13C, PDE8B, SPIRE2, TLR5, SYNE2, ADARB1, NQO1, PAK5, DCLRE1B, PRDX4, RAPGEFL1, DLD, NPEPL1, PPP6R2, SLC12A2, RRN3, ABCD2, GPAM, CDK6, MUC1, PAK2, ITGA2, OSBPL5, TGM2, UGT1A4, TFF3, CLMB, CUEDC1, MTARC1, TLR2, NIBAN2, GPATCH4, PSMD11, MCM6, RBMS3, EIF3M, ZFYVE21, CDH26, IER3, PKIB, PDXK, L3MBTL2, REG4, XBP1, ARMCX1, BTG2, GRID1, TASOR2, HEG1, CORO2A, SHANK3, GPHRB, SULT2A1, SNAI2, HSH2D, PELP1, SYCP2
